Paper: PMC5361813
Gene lists read by software from the paper's tables and supplementary files (Rummagene). Names were converted to human gene symbols, whatever the organism studied; row order is not kept.

Column: 13073_2017_412_MOESM3_ESM.xlsx-Sheet1-Gene
Caption: We detected de novo variants in five recently published genes (Table 1, Additional file **3**)  De novo and recessive variants in candidate or recently published genes identified by collaboration between BG and BHCMG. (XLSX 28 kb)
Genes (38): ABCA4, ACOT1, ATAD3A, CACNA1A, CDK20, DDX3X, DHX30, DNAH7, EBF3, EMC1, FBXL4, GNB5, GSPT2, GUCY2C, HIVEP1, KCND3, MICALL2, MIPEP, MPP4, NAA10, NALCN, NR2F1, NRXN3, PIK3CD, PMPCA, POLR1C, PURA, SCN1B, SLC13A5, SLC1A4, SLC30A7, SYN3, SYTL2, TANGO2, TRAPPC11, USP19, ZBTB20, ZNF335

Column: 13073_2017_412_MOESM1_ESM.xlsx-Sheet1-Gene
Caption: cases. Mitochondrial DNA sequencing was performed for all cases undergoing clinical WES through December 20**1**  Summary of phenotypic features for each case. (XLSX 1227 kb)
Genes (30): ABCA4, ACOT1, ATAD3A, CACNA1A, DDX3X, DHX30, DNAH7, EBF3, EMC1, FBXL4, GNB5, GSPT2, GUCY2C, MIPEP, MPP4, NAA10, NALCN, NR2F1, NRXN3, PIK3CD, PURA, SLC13A5, SLC1A4, SYN3, SYTL2, TANGO2, TRAPPC11, USP19, ZBTB20, ZNF335
